Paper: PMC7191197
Source: Rummagene, which extracts columns of genes from supplementary tables. Genes are given as human symbols even where the study used another organism, and not in the table's order.

Column: MOL2-14-1101-s016.xlsx-Sheet1-Supplementary_Table_S5_Differentially_expressed_genes_in_SK-ES-1_at_adjusted_P_0_01; MOL2-14-1101-s016.xlsx-Sheet1-Unnamed_7
Caption: Differential expression analysis at adj. P < 0.01 identified 36 genes in CADO (Table **S4**)  Table S5. Differentially expressed genes in SK‐ES‐1 at adj. p < 0.01  Click here for additional data file
Genes (66): ACOT7, ACTN4, ANKRD30BL, AP1B1, ARF1, BANF1, BGN, CCNL1, CD248, CNOT12, COLGALT1, CPSF1, DCTPP1, DDX3Y, DUSP6, ECH1, EGR1, EIF4A1, FASN, FBLN1, FERMT3, FLNA, FOS, GADD45GIP1, GALNT2, H1-1, H2AX, H2BC21, H3C4, H4C16, IFITM3, KIF1A, LINGO1, LSS, MLLT1, MLST8, MT1E, MT1F, MT1G, MT2A, MYBL2, MYH9, NUDC, PLEC, POLR2E, POLR2F, PPP5C, PRKCSH, RHOB, RPL28, RPL8, RPLP1, RPS16, RPS21, SART1, SLC7A5, SMARCA4, SRM, SYNGR2, TACC3, TBCD, TECR, TK1, TTYH3, UBXN1, WBP2

Column: MOL2-14-1101-s015.xlsx-Sheet1-Unnamed_7
Caption: Table S4. Differentially expressed genes in CADO at adj. p < 0.01  Click here for additional data file
Genes (17): ARC, BTG2, CCN1, CLK1, DUSP5, DUSP6, EGR1, EGR2, EGR3, FOS, H2BC11, H3C12, H4C3, IER2, NPAS4, PTGS2, VMP1

Column: MOL2-14-1101-s012.xlsx-Sheet1-Supplementary_Table_S1_Differentially_expressed_genes_for_patient_survival_in_Ewing_sarcoma_patients_at_adjusted_P_0_005
Caption: (447 genes, blue dots indicating tumor progression) as shown in Fig. 1A and Tables **[Link]**  Table S1. Differentially expressed genes for patient survival in Ewing sarcoma patients at adj. p < 0.005  Click here for additional data file
Genes (516): ABCA13, ABCA4, ABCB11, ABCB4, ABCB5, ABCC12, ABCC8, ABCG4, ABTB1, ACOXL, ACSL6, ACSM2A, ACSM2B, ADAM18, ADAM2, ADAMTS18, ADAMTS19, ADCY2, ADCY8, ADGB, ADGRD1, ADGRF1, ADGRG4, ADGRG5, ADGRV1, ADH7, AGXT2, AIPL1, AJAP1, AK8, ALAS2, ALDH3B2, ALPK2, AMER3, ANHX, ANKK1, ANKRD30B, ANO3, ANXA13, ARFGEF3, ARHGAP40, ASB4, ASTN1, ATP10B, ATP12A, ATP2A3, ATP2B2, ATP6V0A4, ATRNL1, B4GALT6, BANK1, BCAN, BCL2, BEST3, BLK, BMP3, BMP7, BPIFA2, BPIFB1, BPIFB3, BPIFB4, BPIFB6, BRDT, C11orf87, C16orf54, C18orf63, C1orf167, C1orf226, C1orf87, CA3, CA5A, CABP1, CACNA1E, CACNA2D3, CALD1, CAMK4, CATSPERD, CCDC33, CCDC42, CCK, CD300LG, CD7, CDH10, CDH16, CDH18, CDH22, CEACAM5, CEACAM7, CECR2, CES1, CFAP100, CFAP57, CFAP61, CFAP74, CHD5, CHIA, CHRNA4, CHRNA6, CIDEA, CLCA1, CLCN1, CLCNKA, CNGA3, CNGB1, CNTN6, COL19A1, COL20A1, COL2A1, COL3A1, COL4A5, COL5A2, COL6A5, COL9A1, CPA5, CPA6, CPEB1, CRX, CRYBA2, CSMD3, CTNNA2, CTNND2, CWH43, CXCR1, CXCR2, CYP11A1, CYP11B1, CYP11B2, CYP2B6, CYP2C19, CYP2F1, CYP4B1, CYP4F8, DACH2, DACT2, DAO, DCDC1, DCN, DCT, DDX4, DGAT2, DHCR7, DMBT1, DMTN, DNAH2, DNAH5, DNAH6, DNAH7, DNAH8, DPPA4, DSC3, DSCAM, DSG3, DSG4, DYNC1I1, EFCAB3, EFHC2, EFNA1, EGLN3, EIF4E1B, ELMOD1, ENTREP2, EPB42, ESRRB, ETNPPL, ETV1, EXD1, F11, F2R, FAM149A, FAM151A, FAM153A, FAM167A, FBXO40, FCAMR, FCGR3B, FCRL2, FCRL3, FGB, FGL1, FHIP1A, FRAS1, FRMD1, FRMD7, FRMPD4, FUT1, FUT9, GABBR2, GABRA4, GABRG1, GABRR3, GAD1, GADL1, GALNT13, GALNT9, GARIN3, GFI1B, GJC1, GJC2, GLP2R, GNG4, GOLGA8M, GPM6A, GPR26, GPR78, GRB7, GRHL2, GRIA2, GRID2, GRIN2B, GRM1, GRM4, GYPC, HABP2, HBA1, HBA2, HBB, HDC, HEMGN, HEPHL1, HHATL, HHLA1, HOGA1, HPX, HS6ST2, HSD11B1, HTR4, ICAM3, IDO1, IGDCC3, IGF2, IGSF1, IL12B, IL20RA, IL31RA, INAVA, ISX, ITIH1, ITIH5, ITIH6, IYD, KCNA1, KCNG1, KCNJ12, KCNJ16, KCNK1, KCNK10, KCNK9, KCNU1, KHDRBS2, KIF17, KLK3, KLKB1, KPRP, KRT2, KRT80, KRT82, KSR2, LAMA1, LAMC2, LCN8, LGI3, LILRA5, LPA, LRP2, LRRC36, LRRC3B, LRRC55, LY6L, LYPD5, MAEL, MAFB, MAL2, MAP2K3, MATK, MCF2L2, MEP1A, MORN5, MOV10L1, MOXD1, MPPED2, MSRB1, MTMR8, MTUS2, MUC16, MUC17, MUC2, MUC5AC, MUCL3, MYH1, MYH10, MYH13, MYO18B, MYO1H, NADSYN1, NFE2, NIPAL1, NKD2, NLRP14, NLRP5, NOBOX, NOS2, NPHS1, NPR1, NR1I2, NRAP, NRG3, NTRK1, NTRK3, NUGGC, NYAP2, ONECUT1, OPALIN, OPCML, OPN5, OPRK1, OPRM1, OTOF, OTOG, OTOP1, PADI3, PAH, PAMR1, PATL2, PAX4, PCDH15, PCSK6, PDZK1IP1, PGLYRP4, PHF24, PIK3C2G, PIP5K1B, PIWIL1, PIWIL3, PKD1L2, PLA2G2F, PLA2G5, PLAAT5, PLEKHF1, PLG, PON3, POSTN, POTEA, POTEC, POU2AF1, PPARGC1A, PPP1R16B, PRDM16, PRKAG3, PRLR, PRPH, PSG1, PSG11, PSG5, PSG6, PTCHD1, PTGER3, PTPN7, PTPRN, PTPRR, PTPRT, RAB11FIP4, RAB26, RALYL, RASGRF1, RASSF6, RELN, RET, RFX6, RGS14, RGS7, RGSL1, RHOBTB3, RHOH, RHPN2, RIPK4, RP1L1, RPTN, RTN4, RUFY4, RXFP1, RXRG, SACK1F, SCAMP5, SCEL, SCN10A, SCUBE1, SDR16C5, SEL1L2, SELENBP1, SELL, SEMA3E, SEPTIN11, SERPINA12, SEZ6L, SFTPA2, SGSM1, SH2D2A, SH3TC2, SHANK2, SHISAL1, SI, SIM1, SLC12A3, SLC13A2, SLC17A6, SLC22A25, SLC26A4, SLC26A9, SLC28A1, SLC2A14, SLC30A10, SLC30A8, SLC34A1, SLC36A3, SLC43A1, SLC4A1, SLC4A10, SLC5A1, SLC5A12, SLC6A11, SLC6A15, SLC6A17, SLC6A2, SLC6A3, SLC6A5, SLC7A14, SLC9A2, SLC9A4, SLCO4A1, SLCO4C1, SLITRK2, SNCA, SORCS3, SOX9, SPATA31D1, SPATA46, SPNS3, SPTA1, SPTB, ST18, ST8SIA3, STAB2, STAC, STAMBPL1, STK32A, STPG1, STXBP6, STYXL2, SUSD4, SV2C, SVOP, SVOPL, SYNJ2, TBC1D28, TBX5, TBXT, TCF21, TCP11, TDRD15, TDRD9, TEKT1, TENT5C, TESPA1, TGM5, TGM6, TGM7, TJP3, TLCD4, TLL2, TMC3, TMC5, TMEM132D, TMEM40, TMPRSS2, TMPRSS3, TMPRSS4, TMPRSS7, TNFRSF10C, TNFRSF8, TNN, TOPAZ1, TPO, TREML2, TRIM29, TRIM58, TRPC4, TRPM1, TRPV6, UBE3D, UGT3A1, ULBP1, UMODL1, UNC80, UNC93A, UROC1, USP29, UTS2, VNN2, VTCN1, VWA2, VWA3B, VWC2, VXN, WDR72, WDR87, WNT6, WSCD1, WSCD2, WT1, XIRP2, ZAN, ZNF541, ZNF683, ZNF705G, ZP2, ZPLD1

Column: MOL2-14-1101-s012.xlsx-Sheet1-Unnamed_7
Genes (515): ABCA13, ABCA4, ABCB11, ABCB4, ABCB5, ABCC12, ABCC8, ABCG4, ABTB1, ACOXL, ACSL6, ACSM2A, ACSM2B, ADAM18, ADAM2, ADAMTS18, ADAMTS19, ADCY2, ADCY8, ADGB, ADGRD1, ADGRF1, ADGRG4, ADGRG5, ADGRV1, ADH7, AGXT2, AIPL1, AJAP1, AK8, ALAS2, ALDH3B2, ALPK2, AMER3, ANHX, ANKK1, ANKRD30B, ANO3, ANXA13, ARFGEF3, ARHGAP40, ASB4, ASTN1, ATP10B, ATP12A, ATP2A3, ATP2B2, ATP6V0A4, ATRNL1, B4GALT6, BANK1, BCAN, BCL2, BEST3, BLK, BMP3, BMP7, BPIFA2, BPIFB1, BPIFB3, BPIFB4, BPIFB6, BRDT, C11orf87, C16orf54, C18orf63, C1orf167, C1orf226, C1orf87, CA3, CA5A, CABP1, CACNA1E, CACNA2D3, CALD1, CAMK4, CATSPERD, CCDC33, CCDC42, CCK, CD300LG, CD7, CDH10, CDH16, CDH18, CDH22, CEACAM5, CEACAM7, CECR2, CES1, CFAP100, CFAP57, CFAP61, CFAP74, CHD5, CHIA, CHRNA4, CHRNA6, CIDEA, CLCA1, CLCN1, CLCNKA, CNGA3, CNGB1, CNTN6, COL19A1, COL20A1, COL2A1, COL3A1, COL4A5, COL5A2, COL6A5, COL9A1, CPA5, CPA6, CPEB1, CRX, CRYBA2, CSMD3, CTNNA2, CTNND2, CWH43, CXCR1, CXCR2, CYP11A1, CYP11B1, CYP11B2, CYP2B6, CYP2C19, CYP2F1, CYP4B1, CYP4F8, DACH2, DACT2, DAO, DCDC1, DCN, DCT, DDX4, DGAT2, DHCR7, DMBT1, DMTN, DNAH2, DNAH5, DNAH6, DNAH7, DNAH8, DPPA4, DSC3, DSCAM, DSG3, DSG4, DYNC1I1, EFCAB3, EFHC2, EFNA1, EGLN3, EIF4E1B, ELMOD1, ENTREP2, EPB42, ESRRB, ETNPPL, ETV1, EXD1, F11, F2R, FAM149A, FAM151A, FAM153A, FAM167A, FBXO40, FCAMR, FCGR3B, FCRL2, FCRL3, FGB, FGL1, FHIP1A, FRAS1, FRMD1, FRMD7, FRMPD4, FUT1, FUT9, GABBR2, GABRA4, GABRG1, GABRR3, GAD1, GADL1, GALNT13, GALNT9, GARIN3, GFI1B, GJC1, GJC2, GLP2R, GNG4, GOLGA8M, GPM6A, GPR26, GPR78, GRB7, GRHL2, GRIA2, GRID2, GRIN2B, GRM1, GRM4, GYPC, HABP2, HBA1, HBA2, HBB, HDC, HEMGN, HEPHL1, HHATL, HHLA1, HOGA1, HPX, HS6ST2, HSD11B1, HTR4, ICAM3, IDO1, IGDCC3, IGF2, IGSF1, IL12B, IL20RA, IL31RA, INAVA, ISX, ITIH1, ITIH5, ITIH6, IYD, KCNA1, KCNG1, KCNJ12, KCNJ16, KCNK1, KCNK10, KCNK9, KCNU1, KHDRBS2, KIF17, KLK3, KLKB1, KPRP, KRT2, KRT80, KRT82, KSR2, LAMA1, LAMC2, LCN8, LGI3, LILRA5, LPA, LRP2, LRRC36, LRRC3B, LRRC55, LY6L, LYPD5, MAEL, MAFB, MAL2, MAP2K3, MATK, MCF2L2, MEP1A, MORN5, MOV10L1, MOXD1, MPPED2, MSRB1, MTMR8, MTUS2, MUC16, MUC17, MUC2, MUC5AC, MUCL3, MYH1, MYH10, MYH13, MYO18B, MYO1H, NADSYN1, NFE2, NIPAL1, NKD2, NLRP14, NLRP5, NOBOX, NOS2, NPHS1, NPR1, NR1I2, NRAP, NRG3, NTRK1, NTRK3, NUGGC, NYAP2, ONECUT1, OPALIN, OPCML, OPN5, OPRK1, OPRM1, OTOF, OTOG, OTOP1, PADI3, PAH, PAMR1, PATL2, PAX4, PCDH15, PCSK6, PDZK1IP1, PGLYRP4, PHF24, PIK3C2G, PIP5K1B, PIWIL1, PIWIL3, PKD1L2, PLA2G2F, PLA2G5, PLAAT5, PLEKHF1, PLG, PON3, POSTN, POTEA, POTEC, POU2AF1, PPARGC1A, PPP1R16B, PRDM16, PRKAG3, PRLR, PRPH, PSG1, PSG11, PSG5, PSG6, PTCHD1, PTGER3, PTPN7, PTPRN, PTPRR, PTPRT, RAB11FIP4, RAB26, RALYL, RASGRF1, RASSF6, RELN, RET, RFX6, RGS14, RGS7, RGSL1, RHOBTB3, RHOH, RHPN2, RIPK4, RP1L1, RPTN, RTN4, RUFY4, RXFP1, RXRG, SACK1F, SCAMP5, SCEL, SCN10A, SCUBE1, SDR16C5, SEL1L2, SELENBP1, SELL, SEMA3E, SEPTIN11, SERPINA12, SEZ6L, SFTPA2, SGSM1, SH2D2A, SH3TC2, SHANK2, SHISAL1, SI, SIM1, SLC12A3, SLC13A2, SLC17A6, SLC22A25, SLC26A4, SLC26A9, SLC28A1, SLC2A14, SLC30A10, SLC30A8, SLC34A1, SLC36A3, SLC43A1, SLC4A1, SLC4A10, SLC5A1, SLC5A12, SLC6A11, SLC6A15, SLC6A17, SLC6A2, SLC6A3, SLC6A5, SLC7A14, SLC9A2, SLC9A4, SLCO4A1, SLCO4C1, SLITRK2, SNCA, SORCS3, SOX9, SPATA31D1, SPATA46, SPNS3, SPTA1, SPTB, ST18, ST8SIA3, STAB2, STAC, STAMBPL1, STK32A, STPG1, STXBP6, SUSD4, SV2C, SVOP, SVOPL, SYNJ2, TBC1D28, TBX5, TBXT, TCF21, TCP11, TDRD15, TDRD9, TEKT1, TENT5C, TESPA1, TGM5, TGM6, TGM7, TJP3, TLCD4, TLL2, TMC3, TMC5, TMEM132D, TMEM40, TMPRSS2, TMPRSS3, TMPRSS4, TMPRSS7, TNFRSF10C, TNFRSF8, TNN, TOPAZ1, TPO, TREML2, TRIM29, TRIM58, TRPC4, TRPM1, TRPV6, UBE3D, UGT3A1, ULBP1, UMODL1, UNC80, UNC93A, UROC1, USP29, UTS2, VNN2, VTCN1, VWA2, VWA3B, VWC2, VXN, WDR72, WDR87, WNT6, WSCD1, WSCD2, WT1, XIRP2, ZAN, ZNF541, ZNF683, ZNF705G, ZP2, ZPLD1

Column: MOL2-14-1101-s013.xlsx-Sheet1-Supplementary_Table_S2_Differentially_expressed_genes_for_First-line_therapy_failure
Caption: (447 genes, blue dots indicating tumor progression) as shown in Fig. 1A and Tables **[Link]**  Table S2. Differentially expressed genes for First‐line therapy failure in Ewing sarcoma patients at adj. p < 0.01  Click here for additional data file
Genes (566): ABL1, ACTG1, ACTR2, ADCK1, AGR3, AKAP13, ALKBH5, ALYREF, ANKRD40, ANP32A, ANP32B, ANP32E, ANTXR1, APEX1, APOE, ARB2A, ARCN1, ARF1, ARF3, ARF4, ARF6, ARL8A, ARMC9, ARPP19, ARRDC3, ASB17, ATP5F1A, ATP5F1D, ATP5PF, ATP6AP1, ATP6V0E1, ATRX, B3GALT6, B4GALT5, BASP1, BAX, BDP1, BEX3, BEX4, BGN, BLOC1S6, BMF, BTF3, BTG2, BUB3, C19orf53, C5orf15, CALM2, CALM3, CALR, CALU, CANX, CAPNS1, CAPZB, CARMIL2, CBX1, CCDC47, CCN6, CCNI, CCT4, CCT5, CCT6A, CD160, CD248, CD63, CD99, CDC42, CDC73, CDK16, CENPB, CFL1, CHMP4B, CHTOP, CITED2, CLDN16, CLMP, CLSTN2, CLTA, CLTC, CNMD, COL1A1, COPS6, COX4I1, COX7B2, CPO, CPSF7, CREBBP, CRMP1, CS, CSDE1, CTCF, CTDNEP1, CTXN1, DAPL1, DAZAP2, DBN1, DCAF7, DDX24, DDX6, DEFB125, DEK, DHX9, DLST, DNPH1, DVL3, DYNLL1, EAF2, EAPP, EBPL, ECD, EDF1, EEF1B2, EIF2S2, EIF2S3, EIF3A, EIF3C, EIF3D, EIF3G, EIF3I, EIF3J, EIF3K, EIF3L, EIF4B, EIF4EBP2, EIF4H, EIF5A, ELAVL1, ELOVL5, EMCN, EMD, ENSA, EPB41, EPHX4, EPN1, ERH, ETS2, F2R, FABP12, FABP2, FAM171B, FAM32A, FAU, FBL, FEM1B, FIBIN, FKBP1A, FOXD4L3, FTL, G3BP1, G6PC2, GADD45GIP1, GAPDH, GATAD2A, GDI2, GHITM, GID8, GLO1, GNA13, GNAI2, GNAI3, GNAQ, GNAS, GOLPH3, GPR155, GPR87, GSK3B, GSTP1, GTF2F1, GTF3C6, H1-2, H1-3, H1-4, H1-5, H2AC6, H2AX, H2AZ1, H2AZ2, H2BC4, H3-3B, HACD3, HCFC1, HDGF, HINT1, HJV, HLA-DQA1, HMGA1, HMGB2, HNRNPA0, HNRNPA1, HNRNPAB, HNRNPC, HNRNPD, HNRNPF, HNRNPH2, HNRNPK, HNRNPL, HNRNPM, HNRNPUL1, HRH1, HSP90AB1, HSP90B1, HSPA4, HSPA5, HSPH1, HTATSF1, HUWE1, ID4, IGBP1, IK, IL1RAPL1, ILF2, IQGAP1, IRS2, JARID2, JOSD1, JPH4, KARS1, KDELR2, KDM6B, KHDRBS1, KHSRP, KIAA1191, KIR2DL1, KPNB1, KRT38, LAMP1, LAPTM4A, LARP1, LDHA, LECT2, LHFPL6, LINGO1, LMAN2, LMNB1, LMO4, LSAMP, LTAP1, MACROH2A2, MAGED1, MANF, MAOB, MAP4K4, MAPK1IP1L, MAPRE1, MARCKSL1, MARK1, MATR3, MEA1, MECP2, MED1, MFAP4, MGA, MKI67, MMGT1, MORF4L1, MORF4L2, MRAP2, MRFAP1, MRPS26, MSN, MTA2, MYADM, MYH10, MYO1D, NAA50, NACA, NACC1, NCBP2, NDUFA1, NDUFB11, NDUFS5, NEFM, NFE2L1, NFYA, NGRN, NHLRC3, NHP2, NONO, NOP53, NPAS1, NPM1, NPVF, NRDC, NSA2, NUCKS1, NUCLEOLIN, NUDC, NUDT4, NUFIP2, OAF, OCSTAMP, ODC1, OR10W1, OR5B12, OTUD5, OXA1L, P4HB, PABPC4, PAF1, PAK2, PARK7, PATE1, PCBP1, PDCL2, PDE3A, PDHA1, PDIA3, PDIA4, PDLIM7, PDX1, PFDN2, PFN1, PFN2, PGD, PHC2, PHF10, PHYHIPL, PIK3R1, PKM, PLP2, PPIA, PPM1G, PPP1CC, PPP2CA, PQBP1, PRDX2, PRDX3, PRDX5, PRKCSH, PRNP, PRPF8, PSMA4, PSMA7, PSMB1, PSMB2, PSMB5, PSMB6, PSMD11, PSMD3, PSMD8, PSME3, PTBP1, PTGFRN, PTMA, PTP4A2, PXDN, RAB10, RAB13, RAB1B, RAB7A, RABGGTB, RAC1, RAD23A, RALY, RAN, RARRES2, RBBP4, RBM10, RBM3, RBP1, RCC2, RFXAP, RGPD3, RGS20, RHD, RLIM, RNF167, RPL10, RPL11, RPL13A, RPL14, RPL15, RPL18, RPL18A, RPL19, RPL21, RPL22, RPL23, RPL24, RPL26, RPL27, RPL27A, RPL28, RPL30, RPL31, RPL32, RPL34, RPL35, RPL35A, RPL36, RPL36AL, RPL37, RPL38, RPL4, RPL5, RPL6, RPL7, RPL7A, RPL7L1, RPL8, RPLP1, RPLP2, RPN1, RPS11, RPS12, RPS13, RPS15A, RPS16, RPS19, RPS20, RPS21, RPS23, RPS24, RPS25, RPS27, RPS27A, RPS3, RPS3A, RPS6, RPS7, RPS8, RPS9, RRAGA, RREB1, RRM2, RSL1D1, SAP18, SDF4, SEC61A1, SELENON, SENP5, SERAC1, SERBP1, SERPINF1, SERPINH1, SET, SF3A1, SF3B2, SIGMAR1, SKP2, SLAMF9, SLBP, SLC25A3, SLC25A5, SLC25A6, SLC39A1, SLC39A7, SMAD4, SMC1A, SMCO3, SND1, SNTG1, SNX12, SNX3, SOX12, SOX4, SPAG7, SPARC, SPATA12, SPATA32, SPP1, SPRY3, SRF, SRM, SRP14, SRSF3, SRSF9, SSR1, SSR3, SSRP1, ST13, STAG2, STARD13, STARD7, STAT3, STAU1, STEAP1, STEAP2, STK26, STMN1, SUGT1, SUMO2, SURF4, SYNCRIP, SYT4, TAAR6, TAF4B, TCEAL4, TCEAL9, TCF12, TEAD2, TFG, THRAP3, TIMP2, TIMP3, TLE6, TM9SF2, TM9SF3, TMC1, TMED10, TMED2, TMED7, TMED9, TMEM230, TMOD3, TMSB10, TMX1, TOMM20, TOP2A, TP53, TPM3, TPM4, TPT1, TRIM44, TRIM49, TRIR, TSPAN3, TSR3, TUBA1A, TUBB, TUBB4A, TUBB6, TWIST1, TXN, UAP1, UBAP2L, UBB, UBE2D2, UBE2H, UBE2M, UBE2R2, UBE2S, UBE2Z, UBQLN1, UBQLN2, UBXN1, UFM1, UGT3A2, UQCRH, VAT1, VEGFB, VEGFD, VMA21, VRTN, VSIG10, WASF2, WBP1L, WDR82, XRCC6, YBX1, YIPF3, YME1L1, YWHAB, YWHAE, YWHAG, YWHAH, ZC3H13, ZC3H4, ZMYM3, ZNF106, ZNF124, ZNF146, ZNF22, ZNF532, ZNF644, ZWINT

Column: MOL2-14-1101-s013.xlsx-Sheet1-Unnamed_7
Genes (565): ABL1, ACTG1, ACTR2, ADCK1, AGR3, AKAP13, ALKBH5, ALYREF, ANKRD40, ANP32A, ANP32B, ANP32E, ANTXR1, APEX1, APOE, ARB2A, ARCN1, ARF1, ARF3, ARF4, ARF6, ARL8A, ARMC9, ARPP19, ARRDC3, ASB17, ATP5F1A, ATP5F1D, ATP5PF, ATP6AP1, ATP6V0E1, ATRX, B3GALT6, B4GALT5, BASP1, BAX, BDP1, BEX3, BEX4, BGN, BLOC1S6, BMF, BTF3, BTG2, BUB3, C19orf53, C5orf15, CALM2, CALM3, CALR, CALU, CANX, CAPNS1, CAPZB, CARMIL2, CBX1, CCDC47, CCN6, CCNI, CCT4, CCT5, CCT6A, CD160, CD248, CD63, CD99, CDC42, CDC73, CDK16, CENPB, CFL1, CHMP4B, CHTOP, CITED2, CLDN16, CLMP, CLSTN2, CLTA, CLTC, CNMD, COL1A1, COPS6, COX4I1, COX7B2, CPO, CPSF7, CREBBP, CRMP1, CS, CSDE1, CTCF, CTDNEP1, CTXN1, DAPL1, DAZAP2, DBN1, DCAF7, DDX24, DDX6, DEFB125, DEK, DHX9, DLST, DNPH1, DVL3, DYNLL1, EAF2, EAPP, EBPL, ECD, EDF1, EEF1B2, EIF2S2, EIF2S3, EIF3A, EIF3C, EIF3D, EIF3G, EIF3I, EIF3J, EIF3K, EIF3L, EIF4B, EIF4EBP2, EIF4H, EIF5A, ELAVL1, ELOVL5, EMCN, EMD, ENSA, EPB41, EPHX4, EPN1, ERH, ETS2, F2R, FABP12, FABP2, FAM171B, FAM32A, FAU, FBL, FEM1B, FIBIN, FKBP1A, FOXD4L3, FTL, G3BP1, G6PC2, GADD45GIP1, GAPDH, GATAD2A, GDI2, GHITM, GID8, GLO1, GNA13, GNAI2, GNAI3, GNAQ, GNAS, GOLPH3, GPR155, GPR87, GSK3B, GSTP1, GTF2F1, GTF3C6, H1-2, H1-3, H1-4, H1-5, H2AC6, H2AX, H2AZ1, H2AZ2, H3-3B, HACD3, HCFC1, HDGF, HINT1, HJV, HLA-DQA1, HMGA1, HMGB2, HNRNPA0, HNRNPA1, HNRNPAB, HNRNPC, HNRNPD, HNRNPF, HNRNPH2, HNRNPK, HNRNPL, HNRNPM, HNRNPUL1, HRH1, HSP90AB1, HSP90B1, HSPA4, HSPA5, HSPH1, HTATSF1, HUWE1, ID4, IGBP1, IK, IL1RAPL1, ILF2, IQGAP1, IRS2, JARID2, JOSD1, JPH4, KARS1, KDELR2, KDM6B, KHDRBS1, KHSRP, KIAA1191, KIR2DL1, KPNB1, KRT38, LAMP1, LAPTM4A, LARP1, LDHA, LECT2, LHFPL6, LINGO1, LMAN2, LMNB1, LMO4, LSAMP, LTAP1, MACROH2A2, MAGED1, MANF, MAOB, MAP4K4, MAPK1IP1L, MAPRE1, MARCKSL1, MARK1, MATR3, MEA1, MECP2, MED1, MFAP4, MGA, MKI67, MMGT1, MORF4L1, MORF4L2, MRAP2, MRFAP1, MRPS26, MSN, MTA2, MYADM, MYH10, MYO1D, NAA50, NACA, NACC1, NCBP2, NDUFA1, NDUFB11, NDUFS5, NEFM, NFE2L1, NFYA, NGRN, NHLRC3, NHP2, NONO, NOP53, NPAS1, NPM1, NPVF, NRDC, NSA2, NUCKS1, NUCLEOLIN, NUDC, NUDT4, NUFIP2, OAF, OCSTAMP, ODC1, OR10W1, OR5B12, OTUD5, OXA1L, P4HB, PABPC4, PAF1, PAK2, PARK7, PATE1, PCBP1, PDCL2, PDE3A, PDHA1, PDIA3, PDIA4, PDLIM7, PDX1, PFDN2, PFN1, PFN2, PGD, PHC2, PHF10, PHYHIPL, PIK3R1, PKM, PLP2, PPIA, PPM1G, PPP1CC, PPP2CA, PQBP1, PRDX2, PRDX3, PRDX5, PRKCSH, PRNP, PRPF8, PSMA4, PSMA7, PSMB1, PSMB2, PSMB5, PSMB6, PSMD11, PSMD3, PSMD8, PSME3, PTBP1, PTGFRN, PTMA, PTP4A2, PXDN, RAB10, RAB13, RAB1B, RAB7A, RABGGTB, RAC1, RAD23A, RALY, RAN, RARRES2, RBBP4, RBM10, RBM3, RBP1, RCC2, RFXAP, RGPD3, RGS20, RHD, RLIM, RNF167, RPL10, RPL11, RPL13A, RPL14, RPL15, RPL18, RPL18A, RPL19, RPL21, RPL22, RPL23, RPL24, RPL26, RPL27, RPL27A, RPL28, RPL30, RPL31, RPL32, RPL34, RPL35, RPL35A, RPL36, RPL36AL, RPL37, RPL38, RPL4, RPL5, RPL6, RPL7, RPL7A, RPL7L1, RPL8, RPLP1, RPLP2, RPN1, RPS11, RPS12, RPS13, RPS15A, RPS16, RPS19, RPS20, RPS21, RPS23, RPS24, RPS25, RPS27, RPS27A, RPS3, RPS3A, RPS6, RPS7, RPS8, RPS9, RRAGA, RREB1, RRM2, RSL1D1, SAP18, SDF4, SEC61A1, SELENON, SENP5, SERAC1, SERBP1, SERPINF1, SERPINH1, SET, SF3A1, SF3B2, SIGMAR1, SKP2, SLAMF9, SLBP, SLC25A3, SLC25A5, SLC25A6, SLC39A1, SLC39A7, SMAD4, SMC1A, SMCO3, SND1, SNTG1, SNX12, SNX3, SOX12, SOX4, SPAG7, SPARC, SPATA12, SPATA32, SPP1, SPRY3, SRF, SRM, SRP14, SRSF3, SRSF9, SSR1, SSR3, SSRP1, ST13, STAG2, STARD13, STARD7, STAT3, STAU1, STEAP1, STEAP2, STK26, STMN1, SUGT1, SUMO2, SURF4, SYNCRIP, SYT4, TAAR6, TAF4B, TCEAL4, TCEAL9, TCF12, TEAD2, TFG, THRAP3, TIMP2, TIMP3, TLE6, TM9SF2, TM9SF3, TMC1, TMED10, TMED2, TMED7, TMED9, TMEM230, TMOD3, TMSB10, TMX1, TOMM20, TOP2A, TP53, TPM3, TPM4, TPT1, TRIM44, TRIM49, TRIR, TSPAN3, TSR3, TUBA1A, TUBB, TUBB4A, TUBB6, TWIST1, TXN, UAP1, UBAP2L, UBB, UBE2D2, UBE2H, UBE2M, UBE2R2, UBE2S, UBE2Z, UBQLN1, UBQLN2, UBXN1, UFM1, UGT3A2, UQCRH, VAT1, VEGFB, VEGFD, VMA21, VRTN, VSIG10, WASF2, WBP1L, WDR82, XRCC6, YBX1, YIPF3, YME1L1, YWHAB, YWHAE, YWHAG, YWHAH, ZC3H13, ZC3H4, ZMYM3, ZNF106, ZNF124, ZNF146, ZNF22, ZNF532, ZNF644, ZWINT

Column: MOL2-14-1101-s014.xlsx-Sheet1-Supplementary_Table_S3_Differentially_expressed_genes_for_response_to_chemotherapy
Caption: (447 genes, blue dots indicating tumor progression) as shown in Fig. 1A and Tables **[Link]**  Table S3. Differentially expressed genes for response to chemotherapy in Ewing sarcoma patients at adj. p < 0.01  Click here for additional data file
Genes (423): ABL1, ACTB, ACTG1, ACTN4, ACTR2, ADAR, ADGRA2, ADNP, ADO, ADRB1, ADRB3, AFF4, AHCY, AHNAK, AK3, ALDOA, ALKBH5, ANXA5, AP2M1, APEX1, ARCN1, ARF1, ARL6IP1, ARMCX3, ARPC5, ARPP19, ATL3, ATP2A2, ATP5F1B, ATP6AP2, ATP6V1G1, B2M, BASP1, BCL11B, BCLAF1, BCOR, BEX1, BEX3, BMI1, BNIP3L, BTF3, C5orf24, C6orf62, CALR, CAND1, CANX, CAPNS1, CAPRIN1, CARHSP1, CAV1, CBX5, CCND1, CCNI, CCT2, CCT4, CCT6A, CCT7, CD248, CD99, CDC37L1, CDC50A, CDV3, CFL1, CGGBP1, CITED2, CLIC4, CLINT1, CLTC, CMPK1, CNBP, COPB2, CPEB2, CRK, CSDE1, CTDNEP1, CTNNB1, CYC1, DAG1, DDX17, DNAJA1, DNAJC5, DPYSL2, DSTN, DYNC1I2, EEF1A1, EEF1B2, EFNB1, EIF1, EIF2S3, EIF3A, EIF3E, EIF3I, EIF3J, EIF3L, EIF4A2, EIF4B, EIF4EBP2, EIF4G2, EIF4H, EIF5A, ENO1, ETNK1, EXOC6B, EZR, FAM168B, FAM8A1, FAT4, FAU, G3BP2, GANAB, GAS1, GDI2, GHITM, GLCE, GLO1, GLUD1, GNAS, GNB1, GNB4, GNL3, GOLGA3, GOLPH3, GOPC, GPI, GRINA, GRSF1, H1-4, H2AC6, H2BC5, H3-3B, HADHA, HDLBP, HES1, HLA-E, HMGN1, HNRNPA0, HNRNPA1, HNRNPA3, HNRNPAB, HNRNPDL, HNRNPF, HNRNPH2, HNRNPH3, HNRNPK, HNRNPU, HOOK1, HSP90AA1, HSP90AB1, HSP90B1, HSPA1A, HSPA5, HSPA8, HSPA9, HSPD1, HTATSF1, HUWE1, IARS2, ID2, ID4, IGF2R, IGFBP5, IPO7, IREB2, IRS1, ITGB1, ITM2A, ITM2B, ITM2C, JAK1, JOSD1, JTB, KANK2, KAT6A, KDELR2, KDSR, KHDRBS1, KIAA1191, KIF5B, KLF13, LANCL1, LAPTM4A, LDHA, LIFR, LIPI, LMNA, LRATD2, LRRC47, MAGED1, MAPRE1, MARCKSL1, MARVELD1, MATR3, MCL1, MLEC, MLF2, MORF4L2, MRFAP1, MSN, MTDH, MTPN, MYC, MYH9, MYL6, NAB2, NACA, NARS1, NBR1, NKX2-2, NOLC1, NONO, NPM1, NRN1, NUCKS1, NUCLEOLIN, OGA, PABPC1, PAFAH1B2, PCBP1, PCDHGC3, PDIA3, PDIA4, PDZD8, PFN1, PFN2, PGAM1, PGK1, PJA2, PNRC1, POGLUT3, POU3F1, PPIA, PPP1CB, PPP1CC, PPP2R2A, PPP4R2, PRDX6, PRKCB, PRKDC, PRNP, PRPF40A, PRPF8, PSAP, PTGES3, PTMA, PTMS, PTPN1, PTPN13, PTTG1IP, PUM2, QRFPR, RAB10, RAB3D, RAB6A, RACK1, RAD21, RAN, RARRES2, RBFOX2, RBM11, RBM12, RBM3, RC3H2, RCOR1, RDX, RETREG2, RGL1, RHOA, RHOB, RIF1, RLIM, RNF11, RNF141, RNF169, RPL10, RPL10A, RPL11, RPL12, RPL13A, RPL14, RPL15, RPL19, RPL22, RPL23A, RPL24, RPL26, RPL27, RPL29, RPL3, RPL30, RPL31, RPL32, RPL35, RPL35A, RPL4, RPL41, RPL5, RPL6, RPL7, RPL7A, RPL8, RPLP1, RPS11, RPS18, RPS20, RPS24, RPS25, RPS27A, RPS28, RPS3A, RPS4X, RPS6, RPS8, RPS9, SAP18, SAR1A, SARAF, SCARB2, SCD, SEC61A1, SELENON, SEPTIN2, SERBP1, SERINC1, SERP1, SERPINH1, SET, SF3B1, SH2B3, SH3BGRL, SIGMAR1, SIRPA, SKI, SLC17A8, SLC25A3, SLC25A5, SLC38A2, SMARCC1, SNX18, SNX3, SON, SP1, SPAG9, SPIN1, SRM, SRP14, SRP9, SRSF1, SRSF2, SRSF3, SRSF6, SRSF7, SRSF9, SSR1, SSR3, ST13, STARD7, STAT6, SUMO1, SUMO2, SURF4, SYNCRIP, TAPBP, TCF20, TCP1, THRAP3, TIMP1, TLN1, TM9SF3, TMBIM6, TMED10, TMED2, TMED7, TMEM123, TMEM230, TMEM47, TMEM50A, TMSB10, TOB2, TOMM20, TPI1, TPM4, TPT1, TRIM35, TRIP12, TSN, TSPYL5, TUBA1A, TUBB, TUG1, UBA1, UBB, UBC, UGT3A2, UHMK1, USO1, USP11, USP22, VCP, VIM, WASF1, WASF2, WBP1L, WNT5A, XRCC5, XRCC6, YBX1, YPEL5, YTHDF3, YWHAB, YWHAE, YWHAG, YWHAQ, YWHAZ, ZC3H11A, ZC3H13, ZEB2, ZFP36L1, ZIC2, ZNF460, ZNF623, ZNF703, ZNF704, ZNF770

Column: MOL2-14-1101-s014.xlsx-Sheet1-Unnamed_7
Genes (422): ABL1, ACTB, ACTG1, ACTN4, ACTR2, ADAR, ADGRA2, ADNP, ADO, ADRB1, ADRB3, AFF4, AHCY, AHNAK, AK3, ALDOA, ALKBH5, ANXA5, AP2M1, APEX1, ARCN1, ARF1, ARL6IP1, ARMCX3, ARPC5, ARPP19, ATL3, ATP2A2, ATP5F1B, ATP6AP2, ATP6V1G1, B2M, BASP1, BCL11B, BCLAF1, BCOR, BEX1, BEX3, BMI1, BNIP3L, BTF3, C5orf24, C6orf62, CALR, CAND1, CANX, CAPNS1, CAPRIN1, CARHSP1, CAV1, CBX5, CCND1, CCNI, CCT2, CCT4, CCT6A, CCT7, CD248, CD99, CDC37L1, CDC50A, CDV3, CFL1, CGGBP1, CITED2, CLIC4, CLINT1, CLTC, CMPK1, CNBP, COPB2, CPEB2, CRK, CSDE1, CTDNEP1, CTNNB1, CYC1, DAG1, DDX17, DNAJA1, DNAJC5, DPYSL2, DSTN, DYNC1I2, EEF1A1, EEF1B2, EFNB1, EIF1, EIF2S3, EIF3A, EIF3E, EIF3I, EIF3J, EIF3L, EIF4A2, EIF4B, EIF4EBP2, EIF4G2, EIF4H, EIF5A, ENO1, ETNK1, EXOC6B, EZR, FAM168B, FAM8A1, FAT4, FAU, G3BP2, GANAB, GAS1, GDI2, GHITM, GLCE, GLO1, GLUD1, GNAS, GNB1, GNB4, GNL3, GOLGA3, GOLPH3, GOPC, GPI, GRINA, GRSF1, H1-4, H2AC6, H2BC5, H3-3B, HADHA, HDLBP, HES1, HLA-E, HMGN1, HNRNPA0, HNRNPA1, HNRNPA3, HNRNPAB, HNRNPDL, HNRNPF, HNRNPH2, HNRNPH3, HNRNPK, HNRNPU, HOOK1, HSP90AA1, HSP90AB1, HSP90B1, HSPA1A, HSPA5, HSPA8, HSPA9, HSPD1, HTATSF1, HUWE1, IARS2, ID2, ID4, IGF2R, IGFBP5, IPO7, IREB2, IRS1, ITGB1, ITM2A, ITM2B, ITM2C, JAK1, JOSD1, JTB, KANK2, KAT6A, KDELR2, KDSR, KHDRBS1, KIAA1191, KIF5B, KLF13, LANCL1, LAPTM4A, LDHA, LIFR, LIPI, LMNA, LRATD2, LRRC47, MAGED1, MAPRE1, MARCKSL1, MARVELD1, MATR3, MCL1, MLEC, MLF2, MORF4L2, MRFAP1, MSN, MTDH, MTPN, MYC, MYH9, MYL6, NAB2, NACA, NARS1, NBR1, NKX2-2, NOLC1, NONO, NPM1, NRN1, NUCKS1, NUCLEOLIN, OGA, PABPC1, PAFAH1B2, PCBP1, PCDHGC3, PDIA3, PDIA4, PDZD8, PFN1, PFN2, PGAM1, PGK1, PJA2, PNRC1, POGLUT3, POU3F1, PPIA, PPP1CB, PPP1CC, PPP2R2A, PPP4R2, PRDX6, PRKCB, PRKDC, PRNP, PRPF40A, PRPF8, PSAP, PTGES3, PTMA, PTMS, PTPN1, PTPN13, PTTG1IP, PUM2, QRFPR, RAB10, RAB3D, RAB6A, RACK1, RAD21, RAN, RARRES2, RBFOX2, RBM11, RBM12, RBM3, RC3H2, RCOR1, RDX, RETREG2, RGL1, RHOA, RHOB, RIF1, RLIM, RNF11, RNF141, RNF169, RPL10, RPL10A, RPL11, RPL12, RPL13A, RPL14, RPL15, RPL19, RPL22, RPL23A, RPL24, RPL26, RPL27, RPL29, RPL3, RPL30, RPL31, RPL32, RPL35, RPL35A, RPL4, RPL41, RPL5, RPL6, RPL7, RPL7A, RPL8, RPLP1, RPS11, RPS18, RPS20, RPS24, RPS25, RPS27A, RPS28, RPS3A, RPS4X, RPS6, RPS8, RPS9, SAP18, SAR1A, SARAF, SCARB2, SCD, SEC61A1, SELENON, SERBP1, SERINC1, SERP1, SERPINH1, SET, SF3B1, SH2B3, SH3BGRL, SIGMAR1, SIRPA, SKI, SLC17A8, SLC25A3, SLC25A5, SLC38A2, SMARCC1, SNX18, SNX3, SON, SP1, SPAG9, SPIN1, SRM, SRP14, SRP9, SRSF1, SRSF2, SRSF3, SRSF6, SRSF7, SRSF9, SSR1, SSR3, ST13, STARD7, STAT6, SUMO1, SUMO2, SURF4, SYNCRIP, TAPBP, TCF20, TCP1, THRAP3, TIMP1, TLN1, TM9SF3, TMBIM6, TMED10, TMED2, TMED7, TMEM123, TMEM230, TMEM47, TMEM50A, TMSB10, TOB2, TOMM20, TPI1, TPM4, TPT1, TRIM35, TRIP12, TSN, TSPYL5, TUBA1A, TUBB, TUG1, UBA1, UBB, UBC, UGT3A2, UHMK1, USO1, USP11, USP22, VCP, VIM, WASF1, WASF2, WBP1L, WNT5A, XRCC5, XRCC6, YBX1, YPEL5, YTHDF3, YWHAB, YWHAE, YWHAG, YWHAQ, YWHAZ, ZC3H11A, ZC3H13, ZEB2, ZFP36L1, ZIC2, ZNF460, ZNF623, ZNF703, ZNF704, ZNF770
